Paper: PMC11185620
Source: Rummagene, which extracts columns of genes from supplementary tables. Genes are given as human symbols even where the study used another organism, and not in the table's order.

Column: nihpp-2024.06.04.596911v1.nxml--Shorthand
Genes (5): IFNB1 IFNG LTA OSM TGFB1
